Source: Rummagene, which extracts columns of genes from supplementary tables. Genes are given as human symbols even where the study used another organism, and not in the table's order.

Genes (6): GAPDH ID1 MMP9 PROX1 TGFBR3 VEGFC
Column: JCMM-23-556.nxml--Primers
Caption: sites for let‐7a was amplified from genomic DNA (amplification primers are listed in Table **1**)  Real‐time PCR primer sequences and 3'UTR fragment primer sequencesGAPDHTGFBR3VEGFCMMP9ID1PROX1hTGFBR3 3′UTRhTGFBR3 3′UTR Mutant primersmTGFBR3 3′UTRmTGFBR3 3′UTR Mutant primers

Paper: PMC6307798
